Paper: PMC5329672
Source: Rummagene, which extracts columns of genes from supplementary tables. Genes are given as human symbols even where the study used another organism, and not in the table's order.

Column: JDR2017-1328573.nxml--Receptor_name
Caption: receptors was determined in isolated mice islets (receptor's and their ligands are listed in **Table 2**)  Cytokines/chemokines receptors name and its ligandsIL6RCXCR1CXCR2CCR3CCR5CCR1GPR75CCR2CX3CR1
Genes (9): CCR2, CX3CR1, CCR1, IL6R, CXCR2, CCR5, CCR3, GPR75, CXCR1
